Paper: PMC10778177
Source: Rummagene, which extracts columns of genes from supplementary tables. Genes are given as human symbols even where the study used another organism, and not in the table's order.

Column: animals-14-00097.nxml--Farmed_Sampled
Caption: C4, C5, C6, and C7, all located in the Los Lagos and Aysén Regions (**Table 1**)  Atlantic salmon (Salmo salar) farms sampled in Los Lagos and Aysén Regions (Chile) during infectious salmonid rickettsial septicemia (SRS) outbreaksC1C2C3C4C5C6C7C8C9
Genes (7): C2, C3, C4A, C5, C6, C7, C9
